Source: Rummagene, which extracts columns of genes from supplementary tables. Genes are given as human symbols even where the study used another organism, and not in the table's order.

Genes (9): AKT1, BCL2, CASP3, ESR1, JUN, MAPK3, MMP9, PTGS2, TP53
Column: fphar-16-1628625.nxml-TABLE_3-Target

Genes (9): ADIPOQ, AR, CASP9, CREB1, ESR2, GSK3B, MAPK1, MAPK8, SREBF1
Column: fphar-16-1628625.nxml-TABLE_3-Target_1

Genes (14): ABAT, ADIPOQ, AKR1C1, APOB, AR, BAD, BAX, BCL2, CALM2, CASP3, GOT1, HMGCR, KCNMA1, LACTBL1
Column: DataSheet1.pdf-0-Unnamed_1

Genes (14): CAT, CREB1, CYP19A1, DPP4, EPHB2, ESR1, ESR2, F7, FASN, GSR, GSTP1, PLA2G4A, TOP2B, TP53
Column: DataSheet1.pdf-0-Unnamed_3

Genes (12): ABCC1, LDLR, MAPK1, MAPK3, MAPK8, MMP9, MTTP, NCOA1, NOS2, NR3C2, PTPN1, TIMP1
Column: DataSheet1.pdf-1-CASP9

Genes (12): AKT1, CES1, HSP90AA1, KCNH2, NCOA2, PGR, PIK3CG, PLB1, PPARA, PPARG, PTGS1, PTGS2
Column: DataSheet1.pdf-1-GSK3B

Genes (15): AKT1, CD163, CHEK1, JUN, KCNH2, PGR, PIK3CG, PLB1, PPARA, PPARG, PTGS1, PTGS2, SCN5A, SOAT1, SOAT2
Column: DataSheet1.pdf-2-NCOA2

Genes (11): CHEK1, JUN, PRSS1, RELA, SCN5A, SERPIND1, SOAT1, SOAT2, SOD1, SREBF1, UGT1A8
Column: DataSheet1.pdf-2-CD163

Genes (17): ACE2, C14orf132, CTNND2, HSPA2, IRX2, LRFN3, MMP23B, NTNG2, PPP1R16B, PPP2R2B, PROS1, RASL11B, SLC16A5, SLC1A7, SLITRK4, SNAP47, SNCA
Column: DataSheet1.pdf-3-Unnamed_0

Genes (16): ALDH4A1, CFL2, EDARADD, ESRRB, FMOD, GATD1, HSPG2, INHBE, KANK1, KIAA0319L, KIF13B, MSS51, N4BP2, SIN3B, TGM2, TPO
Column: DataSheet1.pdf-3-Unnamed_1

Genes (15): ABAT, AZIN1, CCDC86, COL7A1, CRAMP1, CSTF1, GABRB1, IPO8, MAPK8IP1, NAP1L3, NUFIP1, PIGZ, SMARCD1, SPTLC2, VPS13A
Column: DataSheet1.pdf-3-Unnamed_2

Genes (16): COLQ, CRTAM, ENAM, LAD1, LTBP2, MYO18B, NUDT16, PACSIN1, PCDH7, PDAP1, PDE6B, PPARA, SFRP1, TAOK2, TCEAL2, YIPF7
Column: DataSheet1.pdf-3-Unnamed_3

Genes (17): APOA1, DIO2, KAT6B, MAF, ORMDL3, OSBPL1A, PLEKHA4, PRR16, RFC2, SBK1, TEF, TLL2, TNRC6B, VGLL2, YTHDC1, ZNF33A, ZNF662
Column: DataSheet1.pdf-3-Unnamed_4

Genes (17): ABHD18, CTNNA3, GLDN, IGF2BP3, MITF, MTURN, MYOZ3, NECAB1, NES, PLCE1, PWWP3B, SCRN1, SNCA, SORT1, TPM3, VTN, ZBTB47
Column: DataSheet1.pdf-3-Unnamed_5

Genes (14): CLDND2, COL21A1, GRK4, KCNJ5, METTL16, MRPL43, P3H2, PER2, SCN2B, SNAPC1, SOD3, TNRC6A, USP48, ZFP2
Column: DataSheet1.pdf-3-Unnamed_6

Genes (14): CASQ1, CXXC4, FBXO9, FKTN, FZD3, JAK2, JPH2, NMNAT2, RASAL2, TMEM74, TPM3, USP46, WNT2B, ZNF577
Column: DataSheet1.pdf-4-TRIM69

Genes (13): ARHGAP24, BEND7, CNN1, DDAH1, DYRK1B, ERCC4, FBXO38, FGF18, IQCE, PAK1, PKD1, VIPR2, ZBTB16
Column: DataSheet1.pdf-4-FGF8

Genes (14): ARFGEF3, C10orf67, C10orf71, CLK3, DNAJC18, ENO2, HK1, HOGA1, KCNA4, MAP1A, PAQR8, PCDHGC3, SEMA6D, SPATC1L
Column: DataSheet1.pdf-4-PER3

Genes (14): AJUBA, BDNF, CAPN3, DCLK2, DNAH1, GPC1, GPR63, IRX6, MAP3K7CL, MIA2, MT1M, ST8SIA5, UCHL1, ZNF764
Column: DataSheet1.pdf-4-CAPN12

Genes (9): CRIM1, DDR1, FSCN2, GDF3, KBTBD12, KLHL26, MLLT11, ST8SIA2, TMEM139
Column: DataSheet1.pdf-4-HDAC5

Genes (12): ARHGAP24, ARNT2, HIF3A, ITGA10, NPPA, NPR3, PKLR, PPFIA1, RGS17, SALL2, SH3GL2, ZBTB16
Column: DataSheet1.pdf-4-SPPL2B

Genes (12): BCOR, GSTM3, HJV, HMBOX1, IGFBP5, IGSF1, KCNMB2, MORN4, PLEKHA7, SEPSECS, SETBP1, SUPT3H
Column: DataSheet1.pdf-4-DKFZp451A211

Genes (13): ARHGAP24, ARK2C, CAPN15, DIXDC1, GREB1L, KCNK6, NCAM1, NCR3LG1, PRRT3, SLC9A8, TNMD, YWHAE, ZNF785
Column: DataSheet1.pdf-4-PRRX1

Genes (12): ATG13, AXIN2, CYP26B1, DNASE1L3, ENAH, KCNC4, OBSCN, POLL, POSTN, WDR24, ZFP28, ZMAT1
Column: DataSheet1.pdf-4-KIF13A

Genes (21): ABCG1, C1orf105, CPA3, CPNE4, DOCK10, DUSP1, DYNLT5, ENPEP, ETNPPL, FABP6, HLA-DRB3, HSPA1B, LRMDA, MYH6, NABP1, NR4A2, OGFRL1, RASD1, SMTNL2, TMT1B, ZNF8
Column: DataSheet1.pdf-5-Unnamed_0

Genes (19): ABCB1, ART5, ATF3, BEX5, CORIN, CTSC, CXCL10, FAM81A, GNB4, IKBIP, KITLG, LY96, MCTP1, MINDY1, RASGEF1B, SNX10, TAS2R4, TIPE3, UBXN10
Column: DataSheet1.pdf-5-Unnamed_1

Genes (19): ADORA3, ARHGAP25, ARHGAP45, BTNL3, CLCC1, CLIC3, CSRNP1, HCST, HOXB2, HOXC6, KLRB1, MCUB, MGAT4C, NCR3, OCIAD2, PLEK, SOX11, SPOCK1, WNT2
Column: DataSheet1.pdf-5-Unnamed_2

Genes (21): AKAP3, ALDH3B2, CACHD1, CLEC10A, FGF17, FOS, HNMT, IL32, INCENP, KLF4, LAPTM5, MAFB, MGST1, MS4A6A, MSC, MT3, NR3C1, RHAG, SLC16A14, TIMM8B, TUBA3E
Column: DataSheet1.pdf-5-Unnamed_3

Genes (22): ANKRD37, C17orf58, CCR2, CD163L1, CD86, CHML, DDX3Y, DOCK2, F13A1, FAM43A, GAS2L3, GNA15, GNLY, JAML, LY9, NEDD9, PLSCR1, RSAD2, SLC2A13, SLC2A3, SLC35D1, STMN1
Column: DataSheet1.pdf-5-Sig_Down

Genes (20): ABCA9, C3, CD38, CEBPD, EFHC2, EPHA8, GNA15, ISG20, LRRC8C, MS4A7, NCF4, NHERF1, NTF3, POLE2, RUNX3, SGO2, SLC2A5, SMIM43, SUSD4, TCF21
Column: DataSheet1.pdf-5-Unnamed_4

Genes (21): CASP1, CEL, DACH1, DOCK8, ELF4, FGL2, IGSF3, IL1R1, LCP2, LSAMP, MTFP1, MYB, NKD2, NSG1, RGS10, RGS16, RHPN2, SLC9A9, TCF21, TMEM74B, ZFP36
Column: DataSheet1.pdf-5-Unnamed_5

Genes (21): BAIAP2L1, BHLHE22, BTLA, C2orf66, CCL2, CD68, DPEP2, EGFR, F5, FEZF2, GOT1L1, KLK5, NEDD9, PELI1, POF1B, SAMSN1, SKAP1, SLC1A5, TCIM, TFPI, TTYH2
Column: DataSheet1.pdf-5-Unnamed_6

Genes (22): ADGRB3, AGTR1, APOB, AQP12A, BBS9, BMP5, BOLL, CD209, CDC7, CFD, CHRD, CXCL2, ELANE, FCGR2A, FGD3, LCP1, PLAU, PSORS1C1, SLA, STARD5, SUSD1, ZWINT
Column: DataSheet1.pdf-5-Unnamed_7

Paper: PMC12358417
